Gene lists read by software from the paper's tables and supplementary files (Rummagene). Names were converted to human gene symbols, whatever the organism studied; row order is not kept.

Genes (10): ATG5 HNRNPA2B1 ARHGAP5 YTHDF2 IGF2BP3 NUCB1 YTHDF1 USP13 DCP2 PTEN
Column: 41419_2024_Article_7148.nxml-Table_2-m6A_level_of_autophagy_effector

Genes (6): FOXO3 ATG4B ULK1 PMEPA1 TMA7 DDIT3
Column: 41419_2024_Article_7148.nxml-Table_2-Association_between_m6A_and_autophagy

Paper: PMC11519594
